Paper: PMC10575937
Gene lists read by software from the paper's tables and supplementary files (Rummagene). Names were converted to human gene symbols, whatever the organism studied; row order is not kept.

Column: 42003_2023_5412_MOESM4_ESM.xlsx-Fig7-Unnamed_2
Caption: Supplementary Data
Genes (13): FAM111A MCM2 MCM3 MCM4 MCM5 PCNA POLA2 POLB POLD1 POLD2 POLD4 POLG2 POLN

Column: 42003_2023_5412_MOESM4_ESM.xlsx-FIgure_8-Unnamed_11
Caption: Supplementary Data
Genes (66): AIM2 ARID5A CCL2 CCL5 CLEC2D CREB5 CXCL10 CXCL11 DTX3L EIF2AK2 ENPP4 EPSTI1 ETNK1 FGL2 GADD45G GBP1 GBP2 GBP5 GPR146 IFI44 IFIT1 IFIT2 IFIT3 IFITM2 IFITM3 IL15 IRF9 ISG15 LY6E MAFK MNDA MS4A4A NAMPT NMI OAS1 OASL P2RY13 PARP14 PCGF5 PELI1 PFKFB3 PIK3IP1 PPM1K PPP1R3D RGS2 RIGI RNF20 RSAD2 SECTM1 SERPINA1 SERTAD3 SLFN11 SLFN5 SOCS1 SPRY2 STAT1 STAT4 TMEM140 TNFSF10 TRAFD1 TRIM21 TRIM22 TRIM24 UBE2L6 USP18 ZNFX1
